Paper: PMC7645035
Gene lists read by software from the paper's tables and supplementary files (Rummagene). Names were converted to human gene symbols, whatever the organism studied; row order is not kept.

Column: fpsyt-11-588229.nxml--Gene; fpsyt-11-588229.nxml--Unnamed_0
Caption: No other correlation was identified in the HMAQ group or the healthy control group (**Table 5**)  Correlation analysis of candidate gene methylation levels with methamphetamine abuse characteristics in three groups (r)CAV2BHLHB9PCSK9SLC1A6LYNX1
Genes (5): CAV2 GPRASP3 LYNX1 PCSK9 SLC1A6
